Paper: PMC4020378
Source: Rummagene, which extracts columns of genes from supplementary tables. Genes are given as human symbols even where the study used another organism, and not in the table's order.

Column: 1478-811X-12-32.nxml--Gene
Caption: determined by MAP in order to estimate the secretion activities of the cells (Table **2**)  Cytokines detected in supernatants of FTC-133 cells after 72 h incubationFactorGM-CSFIFN-γIL-2IL-3IL-4IL-5IL-6IL-7IL-8IL-10IL-18MIP-1αMIP-1βMCP-1TNF-αTNF-βBDNFEotaxin-1ICAM1IL-1αIL-1βIL-1raIL-12p40IL-12p70IL-15IL-17IL-23MMP-3SCFVEGF
Genes (15): CAV1, CAV2, CCN2, CD44, CXCL8, EGF, ITGB1, LCN2, MAPK3, MSN, PRKCA, SPP1, TLN1, VEGFA, VEGFD

Column: 1478-811X-12-32.nxml--Unnamed_0
Genes (17): BDNF, CCL2, ICAM1, IL10, IL15, IL17A, IL18, IL1RN, IL2, IL3, IL4, IL5, IL6, IL7, KITLG, MMP3, VEGFA
